Gene lists read by software from the paper's tables and supplementary files (Rummagene). Names were converted to human gene symbols, whatever the organism studied; row order is not kept.

Genes (9): COL11A1, COL16A1, COL17A1, COL1A1, COL1A2, COL21A1, COL5A2, COL9A2, PPP1R3A
Column: 41416_2019_472_MOESM2_ESM.xlsx-Sup_Table_2-Unnamed_9
Caption: their distribution between patients with Sig PCa compared to the control group (Supplementary Table **2**)  Supplementary Table 2

Paper: PMC6738044
